Paper: PMC12244017
Gene lists read by software from the paper's tables and supplementary files (Rummagene). Names were converted to human gene symbols, whatever the organism studied; row order is not kept.

Column: jcav16p2903.nxml-Table_1-Cell
Genes (25): BTN2A2 BTN3A1 CD160 CD226 CD27 CD40 CD40LG CD80 CD96 CTLA4 HLA-DMA HLA-DMB HLA-DPA1 HLA-DPB1 HLA-DRA ICOS IDO1 KIR2DL3 KIR3DL1 KIR3DL2 LGALS9 PDCD1 TDO2 TNFRSF9 TNFSF14

Column: jcav16p2903.nxml-Table_1-P
Genes (24): ADORA2A BTN2A1 BTNL3 CD276 CD70 CEACAM1 HAVCR2 HLA-DOB HLA-DQA1 HLA-DRB1 HLA-DRB5 ICOSLG KIR2DL1 KIR2DS4 KIR3DL3 PVR SIRPA TNFRSF14 TNFRSF18 TNFRSF4 TNFSF18 TNFSF4 TNFSF9 VTCN1
